Paper: PMC7391836
Gene lists read by software from the paper's tables and supplementary files (Rummagene). Names were converted to human gene symbols, whatever the organism studied; row order is not kept.

Column: mco-13-03-02082.nxml--Unnamed_0
Genes (7): AKT1, BRAF, EGFR, KRAS, MET, PTEN, ROS1
